Source: Rummagene, which extracts columns of genes from supplementary tables. Genes are given as human symbols even where the study used another organism, and not in the table's order.

Genes (1096): AAK1, ABCA10, ABCA4, ABCA9, ABCC11, ABCC3, ABCG4, ABR, ACACB, ACBD7, ACHE, ACOT11, ACP5, ACSL5, ACTN2, ADAM12, ADAM22, ADAM33, ADAMTS12, ADAMTS14, ADAMTS9, ADCY8, ADGRA3, ADGRE2, ADGRF4, ADGRV1, ADH1B, ADIPOQ, ADM2, ADORA1, ADRA1B, ADRA2C, AFF2, AGPAT4, AGT, AHNAK2, AHR, AIF1L, AJAP1, AK1, AKAP12, AKR1C1, ALDH1A2, ALDH1A3, ALDH1B1, ALDH3B1, ALK, ALOX5, AMIGO2, AMOT, ANGPT2, ANK2, ANKRD35, ANTXR1, ANXA1, APBA1, APLN, APLP1, AQP4, AR, ARC, ARHGAP19, ARHGAP24, ARHGAP6, ARMCX3, ARSI, ARSJ, ASGR1, ASPHD1, ASPNAT, ASTN1, ASXL3, ATF3, ATP10A, ATP10B, ATP11A, ATP2C2, ATP6V0D2, ATP8B3, B3GAT1, B3GNT3, B3GNT7, B3GNT8, B4GALNT2, B4GALNT3, B4GALT6, BBC3, BBLN, BCAM, BCAN, BCAT1, BCL11A, BCL11B, BCL2, BCO2, BDKRB2, BHLHE40, BICDL2, BMAL2, BMERB1, BMP1, BMP8B, BMPER, BUB1B, C10orf67, C10orf95, C12orf76, C16orf54, C1QTNF2, C1QTNF6, C1QTNF7, C1S, C1orf116, C1orf216, C1orf226, C2orf81, C3, C7, CA11, CA12, CA13, CA2, CACNA1D, CACNA1E, CACNA1H, CACNA2D1, CACNA2D2, CACNB1, CACNG4, CALCA, CALCB, CAMK1D, CAMK2N1, CAPN6, CAPN8, CARD9, CARNS1, CATSPER2, CAVIN2, CBARP, CBX2, CCDC13, CCDC85A, CCL17, CCL18, CCL19, CCL22, CCNA1, CCND1, CCND2, CCNE2, CCNI2, CCR1, CCR10, CD1A, CD1E, CD300LF, CD44, CD58, CD70, CDC42EP2, CDC42EP3, CDC42EP5, CDC6, CDH11, CDH16, CDH2, CDH24, CDH3, CDH4, CDH6, CDHR3, CDKL1, CDON, CEACAM6, CECR2, CELF4, CEMIP, CES1, CFAP221, CFAP45, CFAP90, CFI, CGNL1, CHAF1B, CHGB, CHRDL1, CHRNA4, CHST11, CHST2, CHST6, CIART, CIT, CITED1, CLCNKA, CLCNKB, CLDN11, CLDN16, CLDN2, CLDN9, CLEC5A, CLIP3, CLMN, CLSPN, CLSTN2, CMTM3, CNGA1, CNR1, CNTN1, CNTN3, CNTN5, CNTNAP2, COL11A1, COL19A1, COL1A1, COL1A2, COL22A1, COL23A1, COL25A1, COL27A1, COL4A6, COL5A1, COL7A1, COL8A2, COL9A3, CORO2A, CORO2B, CPM, CPNE4, CPT1C, CPXM1, CR2, CRABP2, CRACD, CRACR2A, CRACR2B, CREB5, CRY2, CSF3, CSMD2, CSPG4, CSRNP1, CTH, CTNND2, CTSC, CTSS, CTXN1, CUX2, CX3CL1, CXCL16, CXCL17, CXCR5, CYP26B1, CYP2W1, CYSLTR2, CYSRT1, DCBLD2, DCLK3, DCN, DDB2, DDR2, DDX25, DES, DGKI, DHRS2, DHRS3, DIAPH3, DIO1, DIRAS1, DKK1, DLG2, DLG4, DLGAP1, DLGAP3, DLX5, DMBT1, DMBX1, DMD, DNAAF8, DNAH6, DNAH7, DNAJB4, DNALI1, DNM3, DPP10, DPP4, DPP6, DPT, DPYSL3, DSC2, DSC3, DTL, DTX4, DUSP4, DYSF, EBF4, ECE1, ECEL1, ECT2L, EDA2R, EDARADD, EDIL3, EDN2, EFEMP1, EFHB, EGLN3, EGR1, EGR2, EGR3, EHF, ELF3, ELFN1, ELFN2, ELMO1, ELOVL4, ELOVL6, EMILIN2, EMP2, ENC1, ENTPD1, ENTPD8, ENTREP2, EPHA10, EPHA3, EPHA5, EPHX3, EPOR, ERBB3, ERBB4, ERICH3, ERICH5, ERP27, ESM1, ESR1, ETV4, ETV5, EXTL1, EYA2, EYA4, F2R, F2RL2, FAHD2A, FAM111B, FAM124A, FAM163A, FAM167A, FAM171A2, FAM178B, FAM180B, FAM234B, FANCI, FAT2, FAT4, FBLL1, FBLN1, FBLN7, FBN3, FBXO2, FBXO41, FCGBP, FCN1, FER1L6, FERMT1, FGF2, FGFBP1, FGL2, FHDC1, FHL2, FHOD1, FIBCD1, FLNC, FLRT1, FLRT2, FMO5, FN1, FOLR1, FOSB, FOXA2, FOXF2, FOXI2, FOXJ1, FOXP2, FRAS1, FRMPD2, FSTL4, FUT2, FUT3, FUT9, FXYD1, FXYD5, FYN, FZD8, GABBR2, GABRB2, GABRB3, GABRD, GABRE, GADD45G, GALNT9, GAP43, GAS1, GATA5, GBP3, GDF1, GDF10, GDF6, GFAP, GFRA1, GGT6, GINS2, GJB4, GJC1, GLB1L3, GLDN, GLI3, GLIS3, GLRB, GLT8D2, GNAL, GNLY, GOLGA7B, GOLGA8A, GP1BA, GPD1, GPM6A, GPM6B, GPR132, GPR135, GPR137C, GPR161, GPR162, GPR37, GPR4, GPR55, GPR83, GPR84, GPRC5B, GPRIN1, GPT, GRAMD2A, GRB7, GREB1, GRIA3, GRIK4, GRM4, GSDMA, GSTM5, GUCY1A2, HAGHL, HAND2, HAP1, HAS3, HCN4, HDAC9, HELLS, HES2, HEY2, HGF, HIF3A, HKDC1, HLA-DQB2, HLA-G, HLF, HMGA2, HOXB6, HPCAL4, HPSE, HRH1, HRK, HSPA1B, HYOU1, ICAM4, ID3, ID4, IER5L, IFIT2, IFT70A, IGF2BP3, IGFBP5, IGSF1, IGSF10, IGSF3, IGSF9, IGSF9B, IL17RD, IL18R1, IL1RN, IL20RA, IL23A, IL33, IL7R, INAVA, INHBA, INHBB, INMT, IQCN, IQSEC3, IRF5, IRS1, IRS4, ITGA11, ITGA2, ITGA2B, ITGA3, ITGB4, ITPR1, IYD, JPH1, JUN, KBTBD7, KCNA1, KCNJ2, KCNQ1, KCNQ3, KCNV1, KCP, KCTD16, KIAA1614, KIF19, KIF4A, KIT, KLC3, KLF2, KLF4, KLHDC7B, KLHL30, KLK1, KLK10, KLK12, KLK5, KLK6, KNTC1, KRT13, KRT15, KRT17, KRT27, KRT78, KRT80, KY, LAD1, LAMB3, LAMC2, LAMP3, LAYN, LCN10, LDHD, LGI4, LHX2, LIFR, LINGO1, LIPH, LMOD1, LMX1B, LONRF2, LOX, LPAR5, LRG1, LRIG1, LRP1B, LRP2, LRP4, LRRC2, LRRC4, LRRC7, LRRK2, LRRN4CL, LTBP1, LTF, LY6G6C, LYPD1, LYVE1, LZTS1, MACC1, MACF1, MACROD2, MAGEL2, MALL, MAMDC2, MAMLD1, MANEAL, MAP1LC3C, MAP2, MAP3K6, MAPK4, MAPK8IP2, MARCO, MASP1, MBOAT2, MCEMP1, MDFI, MEGF11, MEGF9, MELTF, MEOX2, MEX3A, MFAP2, MFAP5, MFGE8, MGAT3, MICAL2, MINDY1, MLLT1, MLLT11, MLXIPL, MMP16, MOCOS, MPL, MPPED2, MRC2, MRGPRF, MST1R, MTMR11, MTMR7, MUC1, MUC16, MUC20, MUC21, MUC4, MVP, MYADM, MYCN, MYEF2, MYH10, MYO3A, MYOM3, N4BP2, NAB2, NALF1, NANOS3, NCAM1, NCS1, NEXMIF, NFAM1, NFATC1, NFATC2, NGFR, NHS, NHSL2, NIBAN1, NOD1, NOL4, NOS1AP, NOX4, NOX5, NPC2, NPTXR, NR1D1, NR4A1, NR4A3, NRK, NRP2, NTN1, NTNG2, NTRK3, NUAK2, NUDT11, NWD1, NXN, OAZ3, OCA2, OGDHL, OLAH, OMD, OPCML, OSBPL10, OSBPL6, OSCAR, OSR1, OTOS, OTULINL, P2RX5, P2RY10, P2RY6, PAK3, PALM, PALM2AKAP2, PALM3, PAPPA, PAPSS2, PAQR6, PAX1, PAX2, PAX5, PAX9, PBX4, PCDH17, PCDH8, PCDHAC2, PCDHB2, PCDHGA11, PCDHGC5, PCLO, PCNX2, PCSK2, PCSK5, PDE10A, PDE11A, PDE1C, PDE4C, PDE9A, PDLIM4, PDLIM7, PDZD7, PDZRN4, PEG3, PELI1, PERM1, PERP, PFKFB2, PGA3, PGM5, PGR, PHEX, PHLDA3, PHLDB2, PHYHIP, PI16, PID1, PIK3R6, PKD1L1, PKDCC, PKHD1L1, PKNOX2, PKP1, PKP2, PLA2G2A, PLA2G4F, PLA2R1, PLAG1, PLAU, PLCD3, PLCH1, PLEKHA4, PLEKHG2, PLEKHG4, PLEKHG4B, PLEKHG5, PLEKHH1, PLIN1, PLP1, PLP2, PLPP2, PLSCR4, PLXDC1, PLXNA4, PLXND1, PMAIP1, PMEPA1, PNPLA5, PODNL1, POSTN, POU2F3, PPBP, PPFIA4, PPM1L, PPM1N, PPP1R15A, PPP1R16B, PPP1R1B, PPP2R2C, PRAG1, PRDM16, PRELID3A, PRELP, PREX2, PRIMA1, PRKCA, PRKG1, PRKX, PRLR, PRMT8, PRND, PRR15, PRR7, PRTG, PSD, PSD3, PSG1, PSG8, PSORS1C1, PSTPIP2, PTCH2, PTK6, PTPN20, PTPRE, PTPRO, PXDN, PYGO1, QRFPR, QSOX1, RAB15, RAB27A, RAD23B, RADX, RAET1E, RAET1G, RAG2, RAPGEF5, RAPGEFL1, RASD2, RASGEF1A, RASGRF1, RASGRP2, RASSF6, RBM24, RCC1, RCOR2, RELN, REN, RENBP, RERGL, RGS11, RHBDL2, RHOV, RIMBP2, RIMKLA, RIMS2, RIMS4, RIN1, RINL, RLN2, RNF144A, RNF150, RNF183, RNF24, RNF39, RNFT2, ROBO3, ROR1, ROR2, RPS6KA5, RSPO3, RSPO4, RTL4, RTN2, RUNDC3A, RUNX1, RUNX1T1, RXRG, RYR1, S100A1, S100A11, S100A16, S100A2, S100A5, S100B, SAMD11, SAMD14, SAMD4A, SATB2, SBF1, SCARA5, SCD, SCG2, SCML2, SCN8A, SCNN1B, SCUBE3, SDC2, SDC3, SDC4, SDK1, SDK2, SEMA3D, SEMA3E, SERINC2, SESN3, SETBP1, SEZ6L2, SFTPA2, SFTPB, SGPP2, SH2D6, SH3RF1, SH3TC2, SHANK2, SHC4, SHISA6, SHISA9, SHPRH, SHROOM4, SIGLEC6, SIPA1L2, SKA3, SLC12A2, SLC14A2, SLC16A2, SLC17A9, SLC18A3, SLC22A4, SLC24A3, SLC25A25, SLC25A33, SLC25A37, SLC25A42, SLC26A4, SLC26A7, SLC26A8, SLC26A9, SLC27A6, SLC29A4, SLC30A2, SLC30A3, SLC30A8, SLC34A2, SLC38A11, SLC39A14, SLC4A4, SLC5A5, SLC5A8, SLC60A1, SLC6A14, SLC6A20, SLC9A5, SLCO1C1, SLFN13, SLIT1, SMAD9, SMR3B, SNCG, SNX22, SNX25, SORBS2, SORD, SOSTDC1, SOX11, SOX4, SOX5, SPATA13, SPHK1, SPIB, SPIRE2, SPMIP8, SPOCD1, SPOCK1, SPOCK2, SPON1, SPRY1, SPSB1, SPTBN2, SPX, SRCIN1, SRF, SRL, SRPX2, SSBP2, SSC4D, SSTR3, ST8SIA2, ST8SIA4, STAM, STEAP2, STEAP4, STING1, STK32A, STK32B, STOX2, STRA6, STX1B, STXBP5L, SULT1C4, SULT2B1, SVEP1, SYCE1L, SYN1, SYNE1, SYP, SYT12, SYT2, SYT9, SYTL1, SYTL5, TACSTD2, TAFA2, TAFA5, TAGLN3, TBC1D4, TBX22, TCAP, TCEAL5, TCERG1L, TCF7L1, TEAD4, TECTA, TEDC2, TEKT2, TENT5B, TENT5C, TFCP2L1, TGFA, TGFB1, TGFB2, TGFBR1, TGM1, TGM2, TIAM1, TIAM2, TIMP4, TIPE3, TK1, TLR2, TMC7, TMCC3, TMEM100, TMEM108, TMEM117, TMEM119, TMEM130, TMEM132A, TMEM132D, TMEM154, TMEM184A, TMEM200A, TMEM220, TMEM26, TMEM59L, TMPRSS3, TMPRSS4, TMPRSS6, TNC, TNFRSF10B, TNFRSF21, TNFRSF8, TNFSF12-TNFSF13, TNFSF15, TNFSF4, TNIK, TNNI1, TNS1, TNS3, TNXB, TP53INP2, TP63, TPD52L1, TPO, TPPP, TPRG1, TRAM2, TREM2, TRIM14, TRIM22, TRIM36, TRIM46, TRIM54, TRPC5, TRPM3, TSC22D1, TSC22D3, TSPAN11, TSPOAP1, TTC39A, TTC39B, TTN, TTYH2, TUBA8, TUBB3, TYRO3, UBE2QL1, UGT3A2, UGT8, UHRF1, ULBP1, ULBP2, UNC5B, UNC5CL, UNC80, USP49, USP54, VANGL1, VGF, VGLL1, VIT, VTCN1, VWA5B2, WASF1, WASF3, WDR72, WFS1, WNT10A, WNT5A, WTIP, WWOX, XIRP1, XPR1, YPEL4, ZBED3, ZBTB16, ZFP36L1, ZFP36L2, ZFR2, ZMAT3, ZMAT4, ZNF469, ZNF536, ZNF560, ZNF831
Column: 41598_2017_1957_MOESM2_ESM.xls-S8-Indirectly_validated_mRNAs_of_the_DE_lncRNA_between_Normal_X_Tumor_log2_fold_change_3_or_-3_adj_p-value_1x10-7
Caption: Fig. 1A, being 71 lncRNAs upregulated and 384 lncRNAs downregulated in PTC (Supplemental Table **S1**)  Supplemental datasets

Genes (462): ABCC11, ABCC8, ABTB2, ACACB, ACHE, ACOT11, ACTC1, ACTN2, ADAM12, ADAM22, ADAMTS14, ADCY1, ADCY8, ADD2, ADGRF4, ADM2, AHNAK2, AJAP1, AKAP3, AKR1B10, AKR1C1, AKR1C2, ALB, ALDH2, ALDH3A1, ALK, ALOX15B, ANKRD9, ANKS1B, ANO3, AOX1, APBA2, APLN, AQP4, AQP7, AR, ARHGAP24, ARHGEF37, ARMCX3, ARSF, ARSI, ARX, ASGR1, ASPHD1, ASTN1, ASXL3, ATP12A, ATP1A3, ATP1B2, ATP2A1, ATRNL1, B3GNT3, B4GALNT3, BCAN, BEGAIN, BEND6, BEX1, BICC1, BMAL2, BRSK2, C16orf89, C1QL2, CA12, CACNA1E, CACNA2D2, CACNB2, CACNB4, CACNG4, CADPS, CCDC110, CCDC154, CCN4, CD207, CD27, CD300LG, CD70, CDH11, CDH16, CDHR3, CDON, CDX2, CEACAM6, CEBPA, CECR2, CFAP221, CFAP90, CGNL1, CHGA, CHGB, CHRM3, CKB, CKM, CKMT1B, CLCNKA, CLDN16, CNKSR2, CNTNAP2, CNTNAP3, COL11A1, COL1A1, COL5A1, COL7A1, COL8A2, COL9A3, CORO2B, CPAP, CPXM1, CRYBG2, CSMD1, CSMD2, CTNND2, CUX2, CXCL17, CXCL5, CXXC4, CYP26B1, CYP2S1, CYSLTR2, CYSRT1, DACT2, DCLK3, DDIT4L, DES, DGKI, DIO1, DIRAS2, DLG2, DMBX1, DMKN, DNAH11, DSC2, DSC3, DTX4, DUOX2, EBF4, ECEL1, EDA, EDN2, EDN3, EEF1A2, EHF, ELF3, ELFN2, ELMO1, ENTPD2, ENTREP2, EPHA10, EPHA5, EPHB3, EPHX3, ERBB3, ERBB4, ESM1, F5, FAIM2, FAM124A, FAM163A, FAM180B, FAM234B, FAM3D, FCGBP, FER1L6, FGF11, FHAD1, FHOD3, FLRT1, FOXA2, FOXJ1, FOXQ1, FREM2, FRK, FRMPD2, GABRB3, GADD45G, GALNT5, GAS2L2, GATA5, GCGR, GCK, GFAP, GJA3, GJB3, GLDC, GLDN, GLIS1, GNA14, GNAS, GPIHBP1, GPR61, GPX2, GREM2, GRM4, GRP, GSDMC, GSTM3, HAP1, HES2, HIF3A, HKDC1, HLA-G, HLF, HMGCS2, HPCAL4, HSPB7, IGDCC3, IGDCC4, IGF2, IGF2BP3, IL1RN, INAVA, INHA, INHBA, INMT, IPCEF1, IRS1, IRX6, ITGA2, IYD, KCNE3, KCNJ10, KCNK3, KCNQ3, KCP, KIF1A, KIF5A, KIF5C, KIF6, KLHL3, KLK10, KLK3, KLK4, KLK6, KRT5, KRT78, KRT80, KY, LAMA3, LAMB3, LDHD, LDLR, LHFPL1, LIFR, LINGO2, LIPC, LIPG, LIPH, LMOD1, LMX1B, LOX, LRFN1, LRRN2, LRRTM1, LY6G6C, MACC1, MAGEL2, MAMLD1, MAOB, MAP1LC3C, MAP2K6, MAPT, MARCO, MASP1, MAT1A, MATN1, MCEMP1, MFAP3L, MFSD2A, MGAT3, MICAL2, MMEL1, MMP16, MPPED2, MSI1, MUC1, MUC16, MUC21, MYBPC1, MYH2, NALF2, NCAM1, NDP, NEB, NECAB1, NEFH, NEFL, NEGR1, NETO2, NEXMIF, NOVA1, NOX5, NPR3, NQO1, NRAP, NRXN2, NTRK1, NWD1, NXPH4, OLFM2, OPCML, OSGIN1, PAIP2B, PALM2AKAP2, PAPPA, PAX1, PAX2, PCDHAC2, PCP4L1, PDE11A, PDLIM4, PFKFB2, PGA3, PGF, PHEX, PKNOX2, PLA2G3, PLA2G4F, PLA2R1, PLCD4, PLCH1, PLEKHA6, PNPLA5, PODNL1, POPDC1, PPARGC1A, PPM1L, PPP2R2C, PREX2, PRKG1, PRND, PRRT4, PSG8, PTGS2, PTPN20, PTPRE, PTPRQ, PTPRU, PYGM, QPRT, QRFPR, RAG1, RAP1GAP, RASSF6, RBM24, RCAN2, RGS17, RIMKLA, RIMS2, RIMS4, RIPOR3, RND2, RNF150, RNF157, RNF212, ROR1, RPRM, RPS6KL1, RSPH6A, RSPO4, RUNX1, RYR2, SACK1A, SBSN, SCUBE1, SCUBE3, SDF2L1, SDK1, SDK2, SEMA3D, SERPINA1, SERPIND1, SFRP1, SFTPC, SGIP1, SHANK2, SIGLEC6, SIM2, SLC14A2, SLC15A2, SLC16A2, SLC24A3, SLC26A4, SLC26A7, SLC26A9, SLC27A4, SLC27A6, SLC29A4, SLC2A4, SLC30A3, SLC30A8, SLC34A2, SLC35F1, SLC44A4, SLC5A5, SLC5A8, SLC6A14, SLC6A17, SMOC1, SNAP91, SOD3, SORCS1, SOX3, SPOCK2, SPON1, SPTBN2, SRPX2, SSTR3, SSX2, ST3GAL6, ST6GAL1, STXBP5L, SULT1A2, SUSD5, SYNE1, SYNPR, SYPL2, SYT1, SYT12, SYT13, SYTL5, TACSTD2, TAFA2, TAGLN3, TBX22, TCAP, TCF7L1, TFCP2L1, TGFBR1, THADA, THBS2, TIMP4, TLE6, TLL2, TMEM38A, TMEM63C, TMPRSS3, TMPRSS4, TMPRSS6, TPO, TRIM58, TRPC5, TRPM3, TRPM5, TRPV6, TTLL7, TUBB3, UGT3A2, UNC5D, UNC80, UPK3B, VCAN, VEPH1, VGF, VIPR1, VSIG1, VTN, WASF3, WDR72, WSCD2, XIRP2, XK, ZNF469, ZNF804B
Column: 41598_2017_1957_MOESM2_ESM.xls-S10-Indirectly_validated_mRNAs_of_the_DE_lncRNA_between_WT_x_BRAFV600E_log2_fold_change_2_5_or_-2_5_adj_p-value_1x10-4
Caption: Fig. 1A, being 71 lncRNAs upregulated and 384 lncRNAs downregulated in PTC (Supplemental Table **S1**)  Supplemental datasets

Paper: PMC5431778 (part 2 of 2)
